Paper: PMC7839954
Gene lists read by software from the paper's tables and supplementary files (Rummagene). Names were converted to human gene symbols, whatever the organism studied; row order is not kept.

Column: CTM2-11-e290-s001.xlsx-Table_S4-Table_S4_Study-specific_association_statistics; CTM2-11-e290-s001.xlsx-Table_S5-Table_S5_Biological_annotation_for_metabolite_quantitative_trait_loci_metaboQTLs
Caption: Supporting Information  Click here for additional data file
Genes (11): RHPN1, ACADS, ACSM2B, ERH, SLC10A1, ACSM5, ZBTB16, TBX4, PWP2, FADS1, GABRG3
